Paper: PMC11077893
Gene lists read by software from the paper's tables and supplementary files (Rummagene). Names were converted to human gene symbols, whatever the organism studied; row order is not kept.

Column: 12974_2024_3053_MOESM2_ESM.docx-0-Gene_symbol
Genes (8): CASP3, CLDN1, IL1B, IL6, OCLN, RPS18, TNF, TP53

Column: 12974_2024_3053_MOESM3_ESM.docx-0-Gene_Primer
Genes (17): BDNF, CASP1, CASP4, CASP5, CCL2, CCR1, CCR2, CCR4, CCR5, CXCR4, GDNF, IGF1, IL18, IL1B, IL6, TNF, VEGFA

Column: 12974_2024_3053_MOESM4_ESM.docx-0-Unnamed_0
Genes (16): BDNF, CASP1, CASP4, CASP5, CCL2, CCR1, CCR2, CCR4, CCR5, CXCR4, IGF1, IL18, IL1B, IL6, TNF, VEGFA

Column: 12974_2024_3053_MOESM5_ESM.docx-0-Unnamed_0
Genes (7): BDNF, GDNF, IFNA1, IL10, IL6, TNF, VEGFA
